Source: Rummagene, which extracts columns of genes from supplementary tables. Genes are given as human symbols even where the study used another organism, and not in the table's order.

Genes (6): CSPG4, NKX2-2, OLIG2, PAX6, POU5F1, SOX1
Column: v1.xml-TABLE_1-Antibody

Paper: PMC2789118
